Gene lists read by software from the paper's tables and supplementary files (Rummagene). Names were converted to human gene symbols, whatever the organism studied; row order is not kept.

Genes (34): HLF, ETS1, FOXN1, KLF5, NR1H4, CERS6, NOTCH2, TEF, NFATC3, TRPS1, NR1H3, NKX3-1, OVOL2, ANKRD33, POU1F1, MNT, TCEA2, FOXC2, TBP, THRB, SOX21, SOX9, MAFG, MEIS3, MYOG, NFE2L1, TCF21, NRARP, FOXJ1, ANKRD46, LEF1, NR0B1, ASAP1, TCF19
Column: 12885_2015_Article_1187.pdf-1-Gene

Genes (26): OTX1, PAX8, CERS4, PYCARD, HOXA5, GTF2H4, MYC, MTA3, PPP1R16B, GATA6, VDR, NR2F2, CLOCK, ASPNAT, PROX1, TBX20, MAFB, NR2C1, ANKRD46, HNRNPAB, HOXD8, NR1I3, E2F6, IRX6, GCDH, ASB4
Column: 12885_2015_Article_1187.pdf-2-NR1I3

Genes (583): ATF1, SIM1, VDR, SRF, TSHZ2, PITX1, MEOX1, HMX1, CREBZF, TBX18, NFIB, SIX5, STAT4, PRRX2, MEF2C, SOX13, E2F2, VSX1, PHF5A, NR3C1, DMRTA1, ZSCAN12, LMO1, NRL, MEIS3, WT1, KLF12, CARF, MGA, KRI1, RARB, MYF5, GATA1, PPP1R16B, FOXS1, TAF7, TBPL2, AHR, HOXA1, ASZ1, ZHX3, GTF2I, MKX, ZKSCAN5, PAX7, FOXF2, HOXC13, TBP, TBX10, LHX4, EBF1, ASAP1, HSF2, BARX2, NR4A2, BMAL1, SOX21, DMRT2, ANKRD54, ANKZF1, NOTCH1, BACH1, FOXA1, TFDP1, GPANK1, PITX2, HOXD8, SOWAHB, AR, TBX21, TBX6, ETV2, PROP1, SOX4, NFIA, HMX3, IKZF1, NR1I2, ONECUT1, MITF, MAZ, HOXB3, BARD1, ESRRG, ELK3, LHX1, FOXI2, TBX2, IRF7, ANKHD1, CDX2, POU5F1, ETV5, IRX5, FOXL1, HOXB5, STAT5A, GSC, RUNX2, YY1, REL, DMRT3, ONECUT2, ASB5, DLX3, IRF6, CLPB, TAF5, ELF2, PPP1R12B, RUNX1, CDKN2D, NR3C2, PPARG, CREB3L3, HOXB9, BPNT1, TRIM28, TCF7L2, NR1H4, KAT7, ADNP2, RARG, RORA, FOSL1, NFYC, SP1, CDKN2C, RUNX3, TBX5, MTA3, RBPJ, MEF2D, ANKRD7, HSF1, TCF4, IRX3, LHX8, BATF2, HOXC6, HOXA5, MLX, NFATC2, SIX2, SOX17, FOXB1, ABTB3, GRHL2, PROX1, NR0B1, TCEA1, FOXO4, TCEA3, CIAO1, TEF, MYCN, UGP2, HOXD1, ANKRD6, CEBPB, TLX1, NOBOX, NR4A3, EN2, PAX9, NOTCH2, PAX6, TANC2, TSC22D1, POLR3K, TRPC4, ARNT, FOXP4, FBXW7, FOXQ1, TSHZ1, OTX1, FOXA2, AFF1, NFAT5, GPBP1, HELT, SP4, CEBPA, TRPC3, CLOCK, NFKB2, HEY2, RORC, IRF2, MSX2, EHMT1, HNRNPAB, KLF2, MXD1, LSR, HOXC4, POU1F1, ELF4, GATA3, HDX, DBP, EGR2, GATAD2B, HOXA2, SATB2, SS18L1, UBTF, PHOX2A, TCF3, GTF2H4, DLX5, EMX2, GBX1, PAX1, HNF4G, ANKRD49, SPIC, ASB15, ELK4, ARNT2, FOXJ1, DBX1, ASB9, MYO3A, ANKAR, PGR, KLF7, DMRTC2, ZKSCAN2, RXRA, TFAM, PFDN1, JUN, NCOR1, CEBPG, NFATC3, MIXL1, PBX2, NRARP, HLF, ZSCAN21, NR2E1, EZH2, TNNI3K, CDX1, E2F8, LMO2, TBX3, BTF3, SPIB, SMAD3, SOX9, POU3F2, TCF21, HEY1, NFXL1, IRX6, TLE4, TRPV6, HOXB7, ASB6, GLI2, APOL6, TAF11, NR1D2, TCF20, GTF3C1, MEOX2, NANOG, FOXP1, HSF4, LBX1, ETV3, STAT5B, PA2G4, PYCARD, PRRX1, NFIC, THRA, FOSL2, GCDH, NKX3-1, KANK1, TEAD1, MTA1, CERS5, TBX20, ZKSCAN3, NR1H3, ASPNAT, TRANK1, HOXB1, TEAD4, MYT1, POU2F1, ZNF394, ZNF18, CERS4, PREB, KDM1A, HESX1, HTR5A, SPZ1, THRB, CEBPE, MAFG, ALX3, TBX1, LEF1, E2F4, LHX9, E2F3, ZBTB24, IRX4, NFIX, GCM1, HOXD4, SOX30, IRX2, MZF1, ASB4, FEM1C, ZSCAN2, SIX6, LHX3, NFYA, POU5F2, ISL1, ANKRD46, ELK1, RARA, TRPC5, NR2F1, ESR2, ARX, VAX1, GATA2, RCOR2, AHCTF1, ST18, EN1, NR1D1, HDAC2, SPEN, FOXM1, SHOX2, STAT2, CREB1, ETV1, BCORL1, ASB8, E2F5, CREB3L2, IKZF2, SREBF2, IRF8, GABPB1, SLF1, TBX4, TCEA2, SOHLH1, HNF4A, TFDP2, PAX3, ASB10, POU2F2, ZBTB48, NR4A1, GBX2, PHOX2B, GRHL1, ATM, E2F6, HOXA11, BRF1, ERF, GABPA, MYF6, SOX6, HOXB8, NKX1-2, NR2C1, ESRRB, SIX3, USF1, PPARA, NKX2-2, NR0B2, MXD4, CITED2, HOXA9, FOXK1, FOXP2, ID1, PBX1, MYOG, OVOL1, FOXN3, CHD4, SUPT4H1, PAX8, PURB, TEAD2, POU4F2, TRPS1, TAF6L, DDIT3, HOXB4, KLF11, SLC4A10, LHX2, ESR1, SCAND1, ESRRA, GLIS3, NFE2L1, PAX5, IKZF3, IRF4, ZNF445, HOMEZ, FOXJ3, MAF, CREB3, STAT1, SOX5, NKX2-5, KLF15, SOX8, NR5A2, EHF, NR1I3, NKX2-1, NFATC4, XBP1, HIVEP2, HIF1A, POU2AF1, TSC22D3, ANKRD22, BMAL2, DLX2, KLF4, TWIST1, HDAC1, AFF3, ZEB1, SOX11, CERS6, NFIL3, NFE2L3, SOX7, ANKRD42, MEF2B, CUX2, TGIF2, GATA5, STAT3, ZFHX3, NFE2, NFKB1, CBFA2T2, HES6, ZHX2, IRF9, SP3, ZHX1, GTF2H1, ANKEF1, HOXB13, MTF1, BACH2, MNX1, ASB3, FOXO1, PSMD10, ATF3, FOXN1, DLX1, LHX6, POU3F3, TWIST2, ZEB2, MNT, RXRB, ALX1, HOXA13, ANKRD33, ANKFY1, POU6F1, TCF7, PPARD, BCOR, CTNNB1, GTF2B, POU6F2, MYT1L, ELF1, HOPX, GTF2H3, SNAI3, ANKRD36, HOXD3, LHX5, RUNX1T1, CUX1, MAFK, POU3F4, AGAP3, NFKBIE, SIX4, CASKIN1, FOXD1, PCDHB16, FOXJ2, MEIS1, CDX4, TCF19, ETV4, LCOR, SOX14, RAX, NPAS2, ANKRD10, TBX22, E2F1, GATA6, CREB3L4, SIM2, MYCL, FOXD4, NR2F2, ANKRA2, TFEB, MYC, CTBP1, OVOL2, ZKSCAN1, NR2E3, MAFB, KLF16, EPAS1, HOXC10, TSHZ3, ATF6B, BSX, HOXA6, LMX1B, DACH1, MAFF, EOMES, ABTB1, GATAD1, FOS, SEBOX, CCL5, ARID3A, NFKBIZ, STAT6, PURA, ETS1, ELF5, NKX2-3, RBPJL, KLF5, DMBX1, E2F7, TMEM121B, BATF, TBR1, ELF3, FOXC1, FOXC2, POU2F3, BARHL1, FOXA3, GSX2, MTF2, SIX1, ANKIB1, FANK1, SMAD1
Column: 12885_2015_1187_MOESM3_ESM.docx-0-Gene_symbol

Paper: PMC4399223
